Paper: PMC3249753
Source: Rummagene, which extracts columns of genes from supplementary tables. Genes are given as human symbols even where the study used another organism, and not in the table's order.

Column: IJE2012-147893.nxml--Gene
Caption: genetic alterations regulating the migration of GnRH neurons from the forebrain to the hypothalamus (**Table 1**)  Genetic causes of Kallmann's syndrome (KS) and normosmic isolated hypogonadotropic hypogonadism (IHH)KAL1FGFR1FGF8NELFCHD7PROKR2PROK2WDR11GPR54/KISS1RTACR3TAC3LEPRLEPGNRH1GNRHRLHβFSHβ
Genes (16): ANOS1 BRD2 CHD7 FGF8 FGFR1 GNRH1 GNRHR LEP LEPR NSMF PLOD1 PROK2 PROKR2 TAC3 TACR3 WDR11
